Paper: PMC10900594
Gene lists read by software from the paper's tables and supplementary files (Rummagene). Names were converted to human gene symbols, whatever the organism studied; row order is not kept.

Column: 12906_2024_4397_MOESM1_ESM.docx-4-Target; 12906_2024_4397_MOESM1_ESM.docx-5-Core_targets
Genes (10): EGFR ESR1 JAK2 MAPK1 MAPK8 MMP2 MMP9 PPARG STAT1 TLR4
